Paper: PMC4314511
Gene lists read by software from the paper's tables and supplementary files (Rummagene). Names were converted to human gene symbols, whatever the organism studied; row order is not kept.

Column: v1.xml-Table_1-Unnamed_1
Genes (7): ABCA4, CHM, FLT1, MERTK, MT-ND4, MYO7A, RPE65
